Paper: PMC12350772
Source: Rummagene, which extracts columns of genes from supplementary tables. Genes are given as human symbols even where the study used another organism, and not in the table's order.

Column: 41541_2025_1236_MOESM1_ESM.pdf-4-Marker
Genes (11): CCR7, CD27, CD28, CD4, CD69, CTLA4, CXCR3, CXCR5, IL7R, KLRG1, TNFRSF4

Column: 41541_2025_1236_MOESM1_ESM.pdf-5-Marker
Genes (6): HK2, HNF1A, IL2, SLC2A1, TNF, VDAC1
